Paper: PMC4687039
Gene lists read by software from the paper's tables and supplementary files (Rummagene). Names were converted to human gene symbols, whatever the organism studied; row order is not kept.

Column: srep18657-s4.xls-Supplemetary_Table_4-Unnamed_2
Caption: Supplementary Table S4
Genes (52): ADCY9, AFAP1, AGGF1, AKAP13, ANK2, BAG4, BCL2L11, CAPZA2, CCDC6, CLTC, DDR1, ECT2, EGFR, EML4, ERC1, ETV6, EZR, FGFR2, FGFR3, GRK2, GTF2IRD1, IRF2BP2, KCMF1, KIF5B, LYN, MACF1, MKRN1, NCOA4, NFASC, PDK2, POLA1, RBPMS, ROCK1, SPECC1L, SQSTM1, SSBP2, STMP1, STRN, SWAP70, TAOK1, TBL1XR1, TFG, TMEM87B, TPM1, TPM3, TRIM24, TRIM27, TRIM33, TTC13, UHMK1, ULK1, WNK1

Column: srep18657-s4.xls-Supplemetary_Table_4-Unnamed_3
Caption: Supplementary Table S4
Genes (33): ACER3, ALK, ALPK1, BAIAP2, BRAF, CCAR2, CCDC6, CDK12, DCC, ELAVL3, FBXW8, FGFR1, JAK2, KALRN, MAP3K15, MERTK, MET, NTRK1, NTRK2, NTRK3, OFD1, PAK1, PPOX, PRKCB, PRKDC, PRMT8, RAF1, RET, ROS1, SEPTIN14, TACC3, TLE5, WEE1

Column: srep18657-s3.xls-Supplementary_Table_S2-Unnamed_1
Caption: Supplementary Table S2
Genes (115): ANKHD1, ANXA3, ARID1B, ATAD2B, ATP5F1B, BABAM2, BCAR3, BCAS4, BCAT1, BICD1, BLMH, BMPR2, BRD8, BRK1, C2CD2, CA8, CAMKMT, CAPN15, CAPZA2, CBLC, CCDC157, CCNL2, CDC42, CDK17, CHD7, CHMP6, CNOT1, COL18A1, COPB2, CPQ, CRISPLD2, CRTC3, CYRIB, DHX40, EXD3, EXOC6B, FAM110B, FOXO3, FUZ, GON4L, GRB10, HIF1A, HIRA, IPO8, KDM2A, KIF26B, KMT2A, LAMA2, LAMC1, LRRC40, LSM12, MAP4, MED30, MICALL1, MIDEAS, MPP7, MROH1, NME5, NME6, NPRL3, NUMB, OSBPL10, PCNX3, PDHX, PGAP3, PHLDB1, PIK3R3, PLXNB1, PREX2, PSAT1, PTEN, PTPA, PTPN13, R3HDM2, RAMP1, RARB, RDX, RECQL5, RERE, REV1, REV3L, RGL3, RGS3, RNF220, SAMD4B, SEC14L2, SHROOM3, SINHCAF, SLC12A4, SLC20A2, SLC22A17, SLX4, SMARCC1, SOCS4, SPTAN1, SRPK2, SRSF5, ST7, TAF15, TARBP1, TICAM1, TNS3, TPD52, TRAP1, UBE2D3, UTRN, VGLL4, VPS54, WDHD1, WDR45B, WDR76, ZBTB20, ZC3H3, ZC3HAV1L, ZHX1

Column: srep18657-s3.xls-Supplementary_Table_S2-Unnamed_2
Caption: Supplementary Table S2
Genes (115): ADARB1, ADCY9, AFF3, AFG1L, AMZ1, ARCN1, ARID4B, ASPSCR1, ATAD2, BARX2, BSN, BSPRY, CACNA1C, CAT, CD34, CDC23, CDH13, CEACAM16, CELA3A, CELSR3, CEP78, CFAP54, COL26A1, CREBBP, CTDSP2, CYRIB, DDX19B, DHX9, DLGAP5, DNAI7, DNM1, DNTTIP2, DPEP2, DRC8, DTNB, ECH1, ECSIT, ENO1, ETF1, EXOSC4, FAM110B, FANCD2, FBLN2, FGD5, FRAS1, GFUS, GPN1, GSDMB, GTF3C6, H3-3B, HDAC5, HEATR4, HORMAD2, IFIH1, IQGAP1, ITSN2, KLRG2, LANCL2, LMTK3, LSAMP, LUC7L, MED30, MEPE, MET, MKNK1, MRPL20, MTMR3, MYH7, MYO15B, NCALD, NDP, NECAB1, NGLY1, NKAIN3, NOP58, PALMD, PAPSS2, PARD3, PDIA3, PELI1, PFKFB4, PGBDF, PKD1L1, PLIN3, PNPLA7, PRKCH, PRKDC, PRKG1, PTGES3, PUS7, QSOX1, RAB11FIP3, RICTOR, RNFT1, RPS20, RPTOR, SDHB, SLC38A7, SLC3A1, SLC9B1, STBD1, STX11, SUSD6, SYT12, TACR1, THAP8, TUSC3, UBE2D2, UBE4A, UFD1, UQCR10, WDHD1, XRRA1, ZC3H12C, ZNF704
